Paper: PMC9409241
Gene lists read by software from the paper's tables and supplementary files (Rummagene). Names were converted to human gene symbols, whatever the organism studied; row order is not kept.

Column: ijms-23-09353.nxml--mRNAs_Target
Caption: time; and its shape (circular vs. linear, which impacts on its stability and function). **Table 1**  The ncRNAs involved in tumorigenesis and drug resistanceNRMAT2ASMAD3/TGFBR2HK2CCL22Suv39H1RRM2YY1ZEB1MITFCTHRC1PFKMHDGFHECTD4NFκB/Bcl-xLPLAC8FOXM1FGF2PIK3R3CYLDING3PAX9PDRG1TERTVEGFACOL1A1LRRC8ENFIA38 mRNAsERN1BCL-2CUL4BSERPINE1GLSSIRT1LSD1KDM4ACCNB2FN1CDH2ELK1CKS1BE2F1HIF-1αPKM2
Genes (38): CYLD, ELK1, ZEB1, FGF2, HECTD4, PLAC8, ING3, KDM1A, HDGF, SIRT1, MAT2A, CDH2, CCNB2, TERT, PFKM, KDM4A, CCL22, NFIA, PKM, FOXM1, MITF, E2F1, LRRC8E, GLS, PDRG1, ERN1, PAX9, PIK3R3, VEGFA, FN1, COL1A1, YY1, SERPINE1, CKS1B, CTHRC1, HK2, CUL4B, RRM2
